Paper: PMC12774731
Gene lists read by software from the paper's tables and supplementary files (Rummagene). Names were converted to human gene symbols, whatever the organism studied; row order is not kept.

Column: main.nxml-Table_2-Gene
Genes (12): PAX2, UMOD, NPHP3, PKD1, SEC63, PRKCSH, INVS, PKHD1, HNF1B, OFD1, PKD2, NPHP1

Column: mmc1.xlsx-Table_S1-_Genes_targets-Gene
Genes (30): ZNF423, COL4A1, NPHP4, SDCCAG8, CEP164, TTC21B, VHL, PAX2, WDR19, DCDC2, CEP290, NEK8, NPHP1, CEP83, TSC2, IFT172, INVS, SIX5, OFD1, CRB2, IQCB1, GLIS2, MAPKBP1, NPHP3, EYA1, UMOD, RPGRIP1L, ANKS6, TMEM67, TSC1

Column: mmc1.xlsx-Table_S2-_Noncoding_targets-Gene
Genes (11): PKHD1, TSC1, COL4A1, CEP290, EYA1, OFD1, VHL, PKD2, PKD1, TSC2, JAG1

Column: mmc1.xlsx-Table_S3-_Positive_SNV_indel-Unnamed_2
Genes (20): PAX2, NOTCH2, JAG1, MCCC1, NPHP3, VHL, WDR19, PRKCSH, PKD1, UMOD, PKD2, DNAJB11, HNF1B, OFD1, LRP5, GANAB, PKHD1, INVS, NPHP4, SEC63

Column: mmc1.xlsx-Table_S4-_Positive_CNVs-Note_Variants_seen_recurrently_in_this_cohort_have_only_been_listed_once_in_this_table
Genes (5): PKHD1, PKD1, NPHP1, PKD2, HNF1B

Column: mmc1.xlsx-Table_S5-_susVUS-Unnamed_2
Genes (9): GANAB, PKD1, PRKCSH, SEC63, PKD2, PKHD1, DNAJB11, SIX5, HNF1B
